Source: Rummagene, which extracts columns of genes from supplementary tables. Genes are given as human symbols even where the study used another organism, and not in the table's order.

Genes (41): PRL, IL12RB2, IFNGR2, IL2RG, IFNL3, CDKN1A, EGFR, IFNL2, IFNA7, IL20, SOCS4, SOCS7, PDGFRA, PIK3CD, PDGFRB, IL10RA, IL22RA2, SOCS2, CSF3, SOCS6, EP300, IFNA1, IL13RA2, IL27RA, CREBBP, IFNE, OSMR, CSF3R, FHL1, PTPN11, IL11, IL5RA, IL7R, MCL1, LIF, SOCS5, IL4R, OSM, IL2RA, PIK3CA, IFNA14
Column: 42003_2024_5986_MOESM2_ESM.pdf-5-HG-Ctrl_vs_NG-Ctrl

Genes (41): STAT1, EP300, PDGFA, JAK1, PIK3R1, STAM, PIAS3, RAF1, LIFR, PDGFRA, PIK3CB, SOCS7, IFNAR1, PIAS1, OSMR, IL6ST, MYC, MTOR, SOCS2, STAM2, AKT3, IFNLR1, CREBBP, MPL, IFNAR2, SOS2, IL13RA1, IL7R, CSF3R, CNTF, AOX1, PIAS2, LEPR, STAT6, PIK3CA, CCND1, STAT3, PTPN11, EGFR, SOS1, JAK2
Column: 42003_2024_5986_MOESM2_ESM.pdf-5-HG-mimic_vs_HG-Ctrl

Genes (31): PIAS2, EGFR, IL20RB, SOCS7, OSMR, JAK1, IFNLR1, PDGFA, CISH, STAM, STAT3, MTOR, IFNAR2, CREBBP, EP300, SOCS2, MYC, PDGFRA, JAK3, AOX1, IL7R, CNTF, PIM1, MPL, PIAS1, STAT2, STAT6, IFNGR2, CSF3R, CCND2, IL22RA1
Column: 42003_2024_5986_MOESM2_ESM.pdf-5-HG-mimic_vs_HG-Ctrl_1

Genes (5): IL6, MRC1, MPO, CD68, CD86
Column: 42003_2024_5986_MOESM4_ESM.xlsx-Fig_2-Unnamed_1

Paper: PMC10924844
